Paper: PMC12372309
Gene lists read by software from the paper's tables and supplementary files (Rummagene). Names were converted to human gene symbols, whatever the organism studied; row order is not kept.

Column: 12014_2025_9553_MOESM1_ESM.xlsx-Sheet1-id
Genes (212): CRYBA4, LRAT, SYT9, ALOX12, MEIS3, LTBP3, KAZALD1, RCAN2, CLK3, ATN1, JPH3, ODAD1, DUSP22, MPPED2, SERPING1, SERTAD2, APC2, CD99L2, MAP1B, IFFO1, ANGPTL6, WNT10B, ADAMTSL4, GNAL, DAPK1, SLC22A17, CLIP3, ZNF362, PLAG1, CLDN9, SCN1B, CRLF1, SPP1, ACTC1, TACR2, PLCG2, CACNG5, TGFB3, HCN2, ZNF358, SCRT1, CNR1, SOX2, TCEAL5, SEMA3E, OLFM2, ZBTB48, GSTM1, CALB2, RNPEPL1, SPEG, RYR2, ELMOD1, PTPN14, GPSM1, ADAM33, VPS37D, GJB6, PHF21A, FHL3, ZNF385A, NPDC1, NFKB2, RBP7, ADD2, FUT9, VAV2, TMEM221, NLGN2, ZNF775, F8A1, CCDC136, ZNF736, PLSCR2, FLT1, LIMK1, ANKDD1A, RAB6B, PHGDH, TCF15, MCOLN3, IER5L, RNF208, FAM167B, DNAJB5, PLEKHF1, GDF5, EGFL7, HAS1, ACACB, PLD5, BARX1, LMO3, PANX2, WIPF3, OPRL1, CALY, SHANK1, BGN, FBXW4, GPR156, DENND6B, CTDSP1, NAB2, CABP1, XCL1, GNG7, ALAD, KCNQ2, CRIP2, KLHL30, SPTBN4, PLA2G15, LYL1, COX4I2, TLE6, KLHL38, TMOD1, SIX4, SNCG, SRF, NKX3-2, TNXB, CERS3, DPP7, SHANK3, SLC5A10, TRIM8, ARL8A, PRDM16, CRTAC1, TRIP10, DEF6, ATP6AP1, MSS51, BTBD19, OSR2, PTPN6, ZDBF2, ELAVL3, LY6E, NCKAP5L, GPC1, ANKRD65, NPR2, MAPK12, KEL, PARP10, FBXO17, GPM6A, KCNH3, GAL3ST4, TUBB2B, RAMP1, HES7, ELOVL3, TULP1, NFATC1, RAB3A, ALDOB, MMP1, MMRN2, AVPR1B, CNTN2, FAXC, MAPK11, MEIS2, CPT1C, BCL6, EHD2, MESP2, OSR1, SRSF12, CLEC2L, RPL3L, UBE2E2, MAP3K12, ZNF768, RNF112, SLC35G2, DRD4, ENO2, LAMA5, CDH4, DGKB, NALF1, FNBP1, PCGF1, DMGDH, NRG3, ABHD4, CNTFR, SORCS1, PHF1, GRIN2C, GAA, CLU, TSPYL2, CHST3, ANXA2R, STXBP1, CDHR3, OXT, UBE2QL1, FCGR2B, HOXD9, FSTL3, FAM50A, GDF6, NHLRC4, LDB1, ZNF667

Column: 12014_2025_9553_MOESM2_ESM.xlsx-Sheet1-id
Genes (865): PTH1R, BOC, TGM5, FAM156B, GCGR, AQP4, THSD7B, METTL24, SFTPB, LMO1, CNN1, PSG9, MYBPC3, SLC4A10, CHRDL2, OSR1, FHL1, CEND1, CRYAB, SFRP1, IGFALS, CEACAM20, THRSP, MAP6, PHYHIP, ACTL6B, POPDC1, KRT6A, CREB3L3, AKR1D1, CT45A10, MAPK4, MAGEA9B, KCNK2, KCNJ13, CRCT1, HGFAC, MAB21L1, JPH2, NAP1L2, AKAP12, RIC3, MPPED1, PIRT, NEXMIF, DES, SLC13A1, INSL5, EPHA5, FGB, KRT40, PON1, FBXO47, MMRN1, DCLK1, CYP2A7, SLC13A5, CALB2, PSG1, FABP4, SLC10A2, CPEB1, TFF1, UGT3A1, GNG8, CHRNA4, PGR, ASTN1, POPDC2, SCARA5, IRGM, PKHD1L1, PCDH10, HSPB7, SPRR2F, SALL3, VSTM2A, MSMB, AKAIN1, APOF, PCDH9, CMTM5, CYP2C9, HJV, ITIH3, CSNK1A1L, KCNC2, LY6K, CALCA, POU3F3, CNTFR, IL17A, SCN7A, MGP, KCNQ2, CT83, C7, AMER2, MAGEE2, CYP1B1, DACT3, NECAB1, WNT7A, SCN2B, RIMS2, PRELP, GC, TAFA4, MGAM, NRSN1, PHF21B, CILP, FLG2, FOXP2, RPRM, BEST4, SLC1A6, CILP2, MORN5, SBK2, RSPO2, HSD17B13, APOC3, PCOLCE2, LPA, SORCS1, GNAO1, P2RX2, CTNND2, FLNC, SLC22A7, PCSK2, OMD, CPA1, PDZRN4, KRTAP13-2, SORCS3, UPK1A, HBA1, EZHIP, NGB, ITIH2, PRSS2, DNAJB5, APOA1, MAGEB2, CUX2, FOXR2, SCN3B, PHOX2B, TMOD1, FGG, C6, MAMDC2, DEFB4A, FAM107A, SCN1A, PRODH2, MROH2B, BCKDHA, CNTN1, PNLDC1, WNT3A, GPR26, SOHLH2, SPRR2E, CDH22, FSTL5, F9, CCNA1, SSX1, GDF2, MEP1B, CYP17A1, GLYATL3, TACR2, PNMA8C, AIRE, C8B, COL11A2, TMEM151B, PYY, PENK, NLRP4, SEMA3D, SLITRK3, MYLK, PAQR9, CTNNA3, OPRK1, MYOCD, SFRP2, ROPN1L, VIP, C8orf88, S100G, MS4A10, TP63, CFHR4, NR0B1, MYH11, MGAT2, F2, CIMIP1, FEV, PDZD4, C16orf89, SLC5A12, GPR88, PAPPA2, LRRC53, TMEM196, AQP8, LHX9, GPM6A, ATCAY, KIF5A, CNTN2, GNAT3, TUBA3E, CA7, MLN, PLN, SMYD1, SRD5A2, IL36B, SLIT2, IRX6, CTCFL, CCDC144A, GDF5, CDO1, GLYATL2, SLC6A15, C11orf97, NRK, SLC9A4, SEMG1, REEP2, DNAJC5G, CAVIN2, BMP3, ORM1, NOVA1, SLC8A2, NXPH2, ADH1A, PCDHB6, AFF3, SLC35F4, TRARG1, FOXD3, CNTNAP5, CACNA1S, DIO1, ADAMTS16, IGDCC3, KCNK3, CRTAC1, KRT14, SEMA3E, OGN, CGB3, FILIP1, TAS2R30, ZMYND10, RXRG, HTN1, PLG, CRP, C4B, CAMK2B, NKX6-3, DEFA6, PLA2G5, SLC7A14, LIPF, FAM81B, SNAP91, STON1-GTF2A1L, NCAN, SLURP1, XKR4, EXTL1, ANK2, UNC80, SLC2A2, CIDEA, AMBP, KRT84, PTCHD1, SPIB, CYP2E1, H4C13, LHX3, ZNF157, SPRR2G, HTR2B, SERTM1, APOA2, CER1, ZNF728, GALNT13, CADM2, NCCRP1, PYGM, ADH4, JPH4, DAO, MFAP5, ASPA, AGXT2, CHRNB2, ATP2B3, PDYN, CCKBR, DAW1, NTNG1, STMN2, ACSM2A, MASP1, CHRM2, EPHA6, ATP1A2, LHFPL4, TAGLN3, RASGEF1C, FOXL2, CDH9, MAP2, SMIM38, HAND1, CDH10, C4A, SMIM28, ZNF716, CUBN, PRDM6, SGCA, HAMP, LIN28A, KRT222, PGM5, CLU, ECRG4, H4C6, ADGRB3, LECT2, KRT39, FAM135B, ACSM2B, CACNG7, NEFM, CFHR1, AADAC, LDB3, CYP2A6, NMRK2, SLC18A3, NALCN, COMP, FCN2, CIB4, ATRNL1, PPP1R1A, HAO2, SCN9A, CYP4A11, GCG, PLD5, ADH1B, SCGN, SLCO1B1, CARTPT, DIRAS2, ITLN2, SCG3, CASQ2, MYL9, SCRG1, SFTPD, KLK5, FGL1, TAGLN, KRT24, CAPSL, CLPSL1, PI16, PROKR1, GPR22, FTCD, EEF1A2, UCHL1, TMEM100, CCKAR, TTR, CNGA3, ANGPTL3, ART4, MSRB3, MAGEC2, FMN2, MAPT, CNGB1, SCN11A, CPN2, RAB5IF, SLC25A47, HSPB2, NIBAN1, SCG2, RNF17, PEG3, ZDHHC22, MMP8, LRRC26, SPOCK3, BPIFB4, FAM133A, TCEAL2, TNNT3, GLYAT, ADCYAP1R1, CHRNA3, DCAF4L2, NEUROD1, SYNPO2, RALYL, NSG2, GPIHBP1, TCEAL6, SYT10, HPX, NRXN1, C14orf180, TMEM130, CST6, SLC22A9, BNC1, SCO2, CDK5R2, APCS, PNMT, PGLYRP2, HS3ST6, CFHR2, DIO3, TMEM59L, RELN, REG3A, BHMT, SLC5A11, PSG6, CHRDL1, SERPINB13, HAO1, RAB3C, CENPVL3, APOH, CLCA2, PIK3C2G, H3C3, LMO3, ACTG2, PLCXD3, POU3F4, NOS1, ADRB3, MYOM1, CALY, LYNX1, IVL, OTOP3, SLC22A10, DNAI1, INHBC, HPR, PAGE2, CYP2C8, SGCG, GALNT16, GNG10, ZFHX4, KRT16, BCHE, GABRG2, NKX2-5, GAP43, WDR38, FDCSP, DAND5, CLEC4M, FAM43B, CYP21A2, DCAF12L2, ZFP42, BAAT, RNF150, NNAT, SNAP25, LGI1, CYP4A22, PAGE1, CCBE1, NUDT10, NPTX1, SPARCL1, LCN15, THBS4, SLC27A6, H3C7, SLC10A1, ADD2, PROK1, FAM180B, KIF1A, MGAT4C, KCNH5, UGT1A4, SLC38A8, WDR17, ASB5, SLC17A7, WSCD2, ACSM5, ANGPTL1, LRRC3B, GSTA2, IL17F, BHMT2, AMBN, CALML5, HRG, KCNA1, CHRND, CHGA, SLC6A19, FETUB, DUOXA2, MEI4, ADAMTSL3, EPHA7, NPR3, SLITRK4, H2AP, XKR7, SFTPA1, F8A3, SHISA7, MYH2, TFF2, CD5L, NEUROD4, GALR1, PRIMA1, NLGN1, SYNM, CCL19, ANKS1B, KIAA0408, RBPMS2, CST5, PLCD4, ADIPOQ, GRM1, TMCO2, PCDH11Y, GABRA4, ABCB5, FMO2, SPP2, HOXC13, TRPM3, AGTR1, CD300LG, FCER2, SLC22A31, CCN5, LRAT, RYR2, CYP1A2, KCNIP1, CLDN8, AADACL2, TUBB4A, MUSK, FRRS1L, CLDN11, ERVH48-1, PRPH, ALB, SVOP, ZNF676, LMOD1, TCAP, ARG1, MAB21L2, KRT13, RTP3, STUM, ASGR2, ACADL, CDC20B, RERGL, SPINT4, ARPP21, TEX19, PSG7, CCN6, VTN, IGLON5, SULT2A1, TMEM35A, MEOX2, TPH1, MIF, TNS1, COX7B2, STMN4, GCHFR, NIBAN3, SUSD5, C8A, ATP2B2, APOB, COLEC10, HAND2, GABARAP, SLC28A1, CFHR3, DPP6, ZNF385B, HSD3B2, AHSG, KHDRBS2, SPEG, CYP3A4, PMP2, REG4, ST8SIA3, AP3B2, SPHKAP, KCNIP4, ABCA9, SLC17A2, ABCB11, F13B, CASQ1, SLC22A1, CMA1, KNG1, RBM20, DMRT1, CNR1, INSL4, C9, HSPB8, VEGFD, MAGEB1, TMPRSS11D, PRR20G, CP, CHST4, TCHH, GRIK5, ARHGAP36, SRPX, HSPB6, CA1, CCDC80, NPVF, GREM2, APOA5, UTS2B, CD200R1L, KRT78, SLC30A3, LONRF2, TLL1, LVRN, CA10, AOC3, PPP1R12B, IGF1, TKTL1, DEFA5, PCP4L1, NBEA, AFM, ANGPTL5, NEXN, KCNMB1, CERS1, TNXB, TMEFF2, ETNPPL, VSIG1, PRR9, KRTAP4-6, SLIT3, EPHA8, OR1N2, ANKRD34C, BRDT, ABI3BP, BBOX1, CT45A1, ZFR2, LYVE1, DHRS7C, GPR12, FRMPD4, CPXM2, SOX10, NGFR, TAT, APOA4, SERPINC1, IGSF11, TENM1, KCNQ5, ABCA8, CLVS2, CADM3, PAK5, OBP2B, LRRC4C, PTPRQ, CYP8B1, SYPL2, CELF4, SERPINA11, GP2, TMIGD1, EPGN, NDST4, PTPRZ1, SHISAL1, AOX1, CLDN6, SERPINB7, SLC5A7, OLFM3, ZIC1, CCL16, ORM2, LCE3D, PLP1, NPY, LKAAEAR1, CPO, JPH3, HP, SRXN1, CD177, SYT9, LRP1B, LIMS2, SLITRK2, ITIH1, SFTPC, TPM2, TF, TEX15, PHOX2A, ADRA1A, NPAS4, RIPPLY2, GRIN2A, SLC7A9, GPR83, KCNJ9, ERICH3, PRL, RBFOX3, OPRM1, C1QTNF5, LIPC, CYP1A1, IRX4, MAS1L, SFRP5, C1QTNF7, PLIN1, GUCA2B, CLDN19, RPS10, C1orf94, KCTD8, SPRR1B, INHA, EIF3CL, PTGIS, GFRA1, TMEM179, MUCL3, EPHB6, SST, ADCY5, PLIN4, VCX, LIFR, PSD, CKLF-CMTM1, PPP1R17, TUBA3C, SLITRK1, CLEC3B, CDH19, SLC17A8, KIF5C, TACR1, SNCB, ZBTB16, EPPIN, CPB2, STXBP5L, DPT, MYOC, RANBP3L, RIMS4, ZIC4, LRP2, NEGR1, NXF3, H3C11, HPD, DUSP26, GSTA1, CTSG, LBP, PNCK, PRG4, KCNMA1, LEP, NPIPA3, CDHR4, KRT6C, TCEAL5, UNCX, KCNB1, CACNG6, GRIK3, MBL2, OTOP2, SYNDIG1L, CFHR5, ANGPTL7, DPYSL5, CERS3, HRH3, TFAP2B, MARCO, CHST8, PPP4R3C, DPYS, TRDN, LRRN3, KIRREL2, ELAVL3, CHGB, FGA, G6PC1, ACOT12, ABCA6
